Paper: PMC10647102
Gene lists read by software from the paper's tables and supplementary files (Rummagene). Names were converted to human gene symbols, whatever the organism studied; row order is not kept.

Column: 13073_2023_Article_1244.nxml--Gene
Caption: ultrarare variants with even larger ORs, are estimated to be younger than 1000 generations [**3**]  Mutability statistics for IBD lociGenes with elevated nucleotide diversity in EuropeansNOD2DOK2SLC93A8Genes with reduced nucleotide diversity in EuropeansCCR7SDF2L1RELAGenes relatively tolerant of mutationsPTAFRHGFACPDLIM5IL10RAGenes harboring protective rare variantsIL23RTYK2TAGAPCARD9
Genes (13): HGFAC, TAGAP, IL10RA, SDF2L1, TYK2, DOK2, CCR7, PDLIM5, NOD2, IL23R, RELA, PTAFR, CARD9
